Gene lists read by software from the paper's tables and supplementary files (Rummagene). Names were converted to human gene symbols, whatever the organism studied; row order is not kept.

Genes (8): FUS, HNRNPA1, HNRNPC, HNRNPL, QKI, RBM15B, TAF15, TARDBP
Column: ADVS-11-2401588-s001.pdf-3-Unnamed_3

Genes (75): ABCF2, ADPRHL1, ANKRD11, ANKRD13B, APOBEC3H, ARRDC4, ASNS, BCL2L15, C1RL, C6orf141, CHAC1, CLEC18B, COL17A1, CRCP, CYP4V2, DSE, EEIG1, FCGBP, FGF19, FGF9, H2BC5, H3C6, HABP4, HMOX1, IDNK, IFI35, JADE2, KLF11, KLF2, KLHDC7B, KRCC1, LONRF2, MAPK14, MESD, MRPL49, MT-CYB, NCOA5, NES, OTX1, PCK2, PRKAR1B, PSAT1, PSKH1, RAB43, RERG, RESF1, RNF170, SCG2, SESN2, SLC16A13, SLC1A4, SLC7A11, STX12, TCTA, TEKTIP1, TOMM6, TPM4, TRIB3, TSC22D1, TSC22D3, TYMP, UBLCP1, ULBP1, VAMP7, WNT9A, ZBED3, ZCCHC3, ZFP90, ZNF425, ZNF48, ZNF587B, ZNF616, ZNF629, ZNF827, ZW10
Column: ADVS-11-2401588-s001.pdf-9-Unnamed_0

Genes (62): ABCC11, AIFM3, ATF5, C13orf46, C19orf38, C6orf163, C9orf43, CALML6, CCDC122, CCDC17, CCDC92, CD72, CDPF1, CIITA, CLDN2, CLDN4, CLEC18A, COL20A1, CRB1, DDIT4L, DDN, DLEC1, DNAJC30, EGR3, ENO3, FER, FLRT3, FOXA3, FOXH1, FOXM1, GABRG2, HEXIM2, HFE, HOXC10, HOXD3, HRK, HSPA1A, IMPG2, ISY1, ITIH4, LPXN, MOGS, MSX1, NECAP1, NEK11, NFIC, NICN1, PANX2, PDE7B, RAMACL, RGS19, SAMD14, SP5, TEX19, THAP2, TMC1, TNC, TRIM45, TSSK3, WIPF2, XIAP, ZCWPW1
Column: ADVS-11-2401588-s001.pdf-10-AC016394

Genes (66): ACBD7, ADAM32, ADGRV1, ARHGAP11B, BDKRB2, C1QL1, CALHM3, CDC42SE2, CDK19, CEACAM1, CHST1, CIBAR2, CPXM1, CYP4F2, DCAF17, DCLK1, DEPP1, DNAH5, DNPH1, DRP2, EBI3, EBPL, EHBP1L1, FAM20A, FAM217B, FKTN, FRMD5, FRMD6, FRY, FXYD6, GPRIN3, GRIK4, H2AC18, HAUS2, HBA1, IQGAP2, ITGAX, JAZF1, KLF15, KRTAP2-4, LGR4, MAP3K14, MED12L, MEIOC, MSRB3, NANOS1, NRXN2, PAG1, PCDH19, PDXP, PHEX, PLEKHG1, POU2F1, SDCBP2, SERPINA5, SESN3, SLC9A9, STBD1, SYT11, TERT, TMSB15A, TNNC1, TRAPPC5, TRIM52, UMAD1, ZNF24
Column: ADVS-11-2401588-s001.pdf-14-FAM72C

Genes (59): ACER3, ANKRD26, APLN, ATP6V1C2, ATXN7, CLIC5, CMYA5, CSDC2, DOCK11, DYNLT4, ELMOD1, ENTREP1, FOLR1, FRZB, GCNT1, GCSAM, GFY, GRIK2, GRIN2B, H2BC18, HBA2, HIPK2, HLA-DPA1, HLA-DPB1, HLA-DRB1, HS6ST3, JPT2, KCNK9, KCNN3, KRT80, KRTAP3-1, LAPTM5, LGALS7B, LVRN, MITF, NOG, NOTCH2NLA, ORM1, PADI1, PALM2AKAP2, POMK, PRKG1, PRR20G, PRSS35, RBM44, REPS2, SCAMP5, SLC25A48, SOX7, SPINK2, SRGAP1, ST6GALNAC3, SULT1C2, TRPV6, TTYH1, UBA7, VWF, ZNF460, ZNF684
Column: ADVS-11-2401588-s001.pdf-15-NRIP2

Genes (57): ACOT9, ACTA2, ACTB, AHCY, ALDOA, ALDOC, APAF1, APMAP, ARL16, CFL2, CHTOP, CNN3, CNOT2, CNST, CYB5R3, DCD, DCLK3, EIF4A3, ENO1, ERH, FBL, GAPDH, H4C1, HEMK2, HSPE1, KIF4B, M6PR, MUC5B, MYL6B, NMS, NUDT21, PFN2, PKM, PLP2, PPIA, PPP1R3A, RAB1B, RAB4B, RAB6A, RBM10, RPL23A, RPS13, RPS15, RPS2, RPS20, RPS3, RPS4Y1, RPS9, SEC61B, SLC3A2, TARBP2, TFRC, TMED10, TMED9, TPI1, UGT1A7, VAMP8
Column: ADVS-11-2401588-s001.pdf-18-Protein_name

Genes (10): RBM38, RBM4, RBM41, RBM42, RBM45, RBM46, RBM47, RBM4B, RBM5, RBM6
Column: ADVS-11-2401588-s001.pdf-19-RBM3

Paper: PMC11425914
